Gene lists read by software from the paper's tables and supplementary files (Rummagene). Names were converted to human gene symbols, whatever the organism studied; row order is not kept.

Genes (6): ATP5PF, F2, F3, F5, F7, F8
Column: IDRD_30_2181747.nxml--Runs
Caption: zeta potential (Y2: ZP), polydispersity index (Y3: PDI) and entrapment efficiency (Y4: EE %). **Table 2**  Experimental runs, formulation variables and measured responses of the 2FI I-Optimal statistical designX1: Cholesterol concentration (%)F1F2F3F4F5F6F7F8

Paper: PMC9943253
